Paper: PMC8380960
Source: Rummagene, which extracts columns of genes from supplementary tables. Genes are given as human symbols even where the study used another organism, and not in the table's order.

Column: rmhp-14-3435.nxml--Gene
Caption: (MAFs) of these genes in the two groups are reported in Tables 2 and **3**  Allele Frequencies of NAT1, NAT2, GST, PON1, and ABCB1 Polymorphisms Among Chemical and Organic WorkersHW P valueNAT1NAT2PON1ABCB1GSTP1GSTM1GSTT1
Genes (7): NAT1 PON1 NAT2 GSTT1 GSTM1 GSTP1 ABCB1
